Gene lists read by software from the paper's tables and supplementary files (Rummagene). Names were converted to human gene symbols, whatever the organism studied; row order is not kept.

Genes (5): TET2, TP53, ASXL1, JAK2, DNMT3A
Column: AJH-97-411-s001.docx-0-Gene_s
Caption: Our study selection process is summarized in **Figure S1**  Appendix S1 Supporting Information  Click here for additional data file

Genes (101): JAK1, BCORL1, NF1, IDH2, KMT2C, ETNK1, ASXL1, NPM1, PRPF40B, RAD21, U2AF1, CTCF, FLT1, PHIP, ETV6, IDH1, PDS5B, GNAS, STAG1, NRAS, EGFR, FAT1, ATM, FH, SMC3, PRPF8, GSK3B, ROS1, ABL1, GLI1, MYD88, TET1, EPHB1, EED, BRAF, GATA1, EZH2, IKZF2, FLT3, CBLB, CSF3R, TET2, FLT4, CBLC, MST1, ZRSR2, DNMT3A, PLCG2, TP53, KDM5C, NOTCH1, SMC1A, ATRX, NOTCH3, CDKN2A, SRCAP, FBXW7, MPL, MET, BCOR, EP300, CREBBP, CUX1, PPM1D, SF3B1, KDM6A, SH2B3, STAT3, KRAS, GNB1, KMT2D, SRSF2, CEBPA, RUNX1, TCF7L2, TENT5C, HRAS, CARD11, PTPN11, SETBP1, AGO2, BRCC3, ASXL2, PTEN, IKZF1, ARID5B, KIT, CALR, JAK2, STAG2, GATA2, SETDB1, PDGFRA, PHF6, CBL, WT1, CHEK2, SETD2, SUZ12, BRCA1, PAX5
Column: AJH-97-411-s001.docx-1-PMID
Caption: Our study selection process is summarized in **Figure S1**  Appendix S1 Supporting Information  Click here for additional data file

Paper: PMC9284564
